Gene lists read by software from the paper's tables and supplementary files (Rummagene). Names were converted to human gene symbols, whatever the organism studied; row order is not kept.

Genes (7): ERBB2 BRAF TOP1 MDM2 NAMPT BTK EGFR
Column: mmc6.csv--Drug_Target
Caption: same sensitivity association. Details about the specific UNRES cell lines can be found in **Tables S5**  Table S5. Identified UNRES Cell Lines and Putative Resistance Biomarker in GDSC Datasets

Paper: PMC7660407
